Paper: PMC12137871
Source: Rummagene, which extracts columns of genes from supplementary tables. Genes are given as human symbols even where the study used another organism, and not in the table's order.

Column: 41598_2025_Article_3684.nxml-Table_2-Patient_no
Genes (14): C9, C5, CD80, C12orf57, SUPT20H, C6, PLEKHM1, C2, C7, KRAS, C3, NDUFA2, PLAC8, C4A

Column: 41598_2025_Article_3684.nxml-Table_3-Patients_no
Genes (7): TBL1XR1, NDUFB4, BBS9, NDUFA6, KRAS, NDUFA5, ENPP3
